Paper: PMC3900387
Gene lists read by software from the paper's tables and supplementary files (Rummagene). Names were converted to human gene symbols, whatever the organism studied; row order is not kept.

Column: pgen.1004062.s016.docx-0-Protein_ID
Caption: site pairs belonging to 68 proteins show significant evolutionary clustering of SiD phosphorylation sites (**Table S3**)  List of evolutionary clustered sites. The list includes for each pair of evolutionary clustered sites the name of the proteins, a description of the protein and the two identifiers.(DOCX)  Click here for additional data file
Genes (67): GORASP2, ADNP2, RTN3, ACD, FANCA, DMXL1, RANBP2, AMER3, RNF214, SVIL, FANCM, BRCA2, F5, CEP350, OBSCN, MRTFA, MRTFB, SHROOM2, PNN, DSG2, PROSER2, CARMIL1, DDX24, CLCC1, ATXN2, PCNT, CCDC110, ZNF217, PDE3B, EHBP1, DST, CAMSAP3, PRMT2IP, KNDC1, BLTP3B, LRP2, SPEN, TOP2A, DAB2, BMP2K, EFCAB13, NUP210, PARP9, MYLK3, NBN, FGD6, HTT, ITPR3, PKP2, PDE3A, CCDC88C, CD44, SLK, MAP1S, ATRX, VPS13C, PRAG1, CLSPN, CCDC175, AJM1, PTPRC, HIVEP1, ZNF646, SLC1A5, ALMS1, GLI3, KIF18B

Column: pgen.1004062.s017.docx-0-Protein_ID
Caption: site pairs have only one or two of them (Figure S9) with few exceptions (**Table S4**)  List of proteins with more than two evolutionary clustered sites. The list includes for each pair of evolutionary clustered sites the name of the proteins where they are found, a description of the protein and the two identifiers of the sites.(DOCX)  Click here for additional data file
Genes (14): SPEN, CD44, ATRX, CLSPN, NBN, SVIL, BMP2K, CEP350, MAP1S, FGD6, VPS13C, FANCM, TOP2A, RBP2
